Gene lists read by software from the paper's tables and supplementary files (Rummagene). Names were converted to human gene symbols, whatever the organism studied; row order is not kept.

Genes (20): AREG, DEPP1, SOCS6, TMEM52, DCTN1, BLVRB, CSNK1A1L, MOS, PDK4, CAPZA2, CFAP36, ASPH, PTGR1, ME1, FTHL17, KRTAP6-2, PTCH2, GPR31, CFAP300, CACNG6
Column: cancers-17-00319.nxml-Table_1-Plasma_Positive_Correlation

Genes (20): CEP135, WDR82, RBM10, NAA40, CXXC1, MYLK2, PPP2R3B, SRRT, CENPU, ILF3, MBD3, NOP14, RBM14, MCM5, PSMC2, SAFB, RBM15, AGAP2, FAM193A, GTSE1
Column: cancers-17-00319.nxml-Table_1-Unnamed_3

Genes (20): LCN2, DSP, ANXA9, TSPAN1, OSGIN1, MOCOS, CFB, TPD52L1, YIF1B, KLF4, CFAP300, ME1, SLC35A3, BLVRB, TOM1L1, RAB26, POLD4, PERP, MTFR1, AREG
Column: cancers-17-00319.nxml-Table_2-H2O2_Positive_Correlation

Genes (20): PLEKHO1, TUBB, CCDC28B, PET100, DTL, CDC25A, SEPTIN6, RFTN1, C4orf46, MCM10, CPXM1, STMN1, BLM, ZKSCAN4, PTGR3, H2BW2, SIRPG, SLA, NREP, ZNF692
Column: cancers-17-00319.nxml-Table_2-Unnamed_3

Genes (20): SFXN1, GPAT3, ZG16B, EBI3, CD86, LIAS, ACSM3, KLK1, ARHGAP18, GPR20, PRAG1, CCL2, SLC17A9, VASP, HSPA4L, PTH2, BCL2L10, TNIK, RPH3AL, MYRF
Column: cancers-17-00319.nxml-Table_3-HOCl_Positive_Correlation

Genes (20): FZD3, TP53BP2, ZNF77, ZNF256, BOLA1, ZNF777, ZNF175, TULP4, ZNF160, ZNF23, ZNF391, KDM2B, ZNF728, IFT38, ZNF606, ZNF14, CFDP1, PEX19, MLLT10, FAM220A
Column: cancers-17-00319.nxml-Table_3-Unnamed_3

Paper: PMC11763744
